Source: Rummagene, which extracts columns of genes from supplementary tables. Genes are given as human symbols even where the study used another organism, and not in the table's order.

Genes (5): PRKAR2B, ADAMTS9, LOXL4, CCDC71L, JCAD
Column: 41467_2018_7340_MOESM3_ESM.xlsx-Supplementary_Data_1-Unnamed_3
Caption: Peer Review File

Genes (42): RPS23, PRAG1, LDLR, AIG1, APOC1, MTERF4, ANGPT2, STK25, GAL3ST2, SOX7, ATG4B, PINX1, ATG10, PIK3CG, MCPH1, TOMM40, NECTIN2, THAP4, SMARCA4, FARP2, BOK, CFDP1, APOB, AGXT, EDNRA, CBFA2T3, HDLBP, ZHX2, PPP1R7, PDCD1, PASK, DTYMK, VTI1A, TDRD15, KIF1A, ANO7, NEU4, D2HGDH, APOE, ING5, TMEM170A, SNED1
Column: 41467_2018_7340_MOESM4_ESM.xlsx-Supplementary_Data_2-Unnamed_1
Caption: already considered relevant to atherosclerosis. Specifically, there is corroborating evidence from GO that CCDC71L, PRKAR**2**  Supplementary Data 2

Paper: PMC6277418
